Paper: PMC5308688
Gene lists read by software from the paper's tables and supplementary files (Rummagene). Names were converted to human gene symbols, whatever the organism studied; row order is not kept.

Column: oncotarget-07-61755-s002.docx-0-Gene_Name
Caption: number loss of tumor suppressor genes, including APC, RB1 and PTEN (Figure 4 and **Supplementary Table S1**)
Genes (87): ABL1, AKT2, ALK, APC, ARID1A, ARID2, ASXL1, ATM, AURKA, AXL, BRAF, BRCA1, CBL, CCND1, CCNE1, CDK4, CDK6, CDK8, CDKN1C, CDKN2A, CEBPA, CSF1R, CTNNB1, DICER1, DNMT3A, EGFR, ERBB2, ERBB4, FAT1, FGF19, FGFR1, FGFR3, FLCN, FLT4, GATA6, GNAS, GRM3, HDAC2, HNF1A, HRAS, IDH1, IL7R, JAK2, KDM5A, KDR, KIT, KMT2A, KRAS, LMO1, MAP2K1, MAP2K2, MCL1, MDM2, MEN1, MET, MSH2, MYC, MYCN, NF1, NOTCH1, NRAS, PDGFRA, PIK3CA, PKD1, POLE, PRDM1, PRKCI, PTEN, PTPN11, RB1, RECQL4, RICTOR, RUNX1, SDHA, SDHD, SETD2, SMAD4, SMARCA4, SMARCB1, SOX2, STAG2, STK11, TET2, TGFBR2, TNFRSF14, TP53, TSC1
